Gene lists read by software from the paper's tables and supplementary files (Rummagene). Names were converted to human gene symbols, whatever the organism studied; row order is not kept.

Genes (13): ABCG2, LTF, KCNJ2, PAEP, DGAT1, CSN3, C1QBP, KLHL25, CORIN, C7, CNMD, FCGR2B, SLC37A1
Column: 12711_2018_377_MOESM5_ESM.xlsx-Sheet1-candidate_loci
Caption: group included several previously mapped loci such as DGAT1 [19], GPAT4 (glycerol-3-phosphate acyltransferase 4) [2**5**]  Additional file 5: Table S4. This file contains highly significant SNPs (P < 1 × 10−6) from the mixed model analysis of the milk minerals and proteins

Paper: PMC5866527
